Paper: PMC11890787
Gene lists read by software from the paper's tables and supplementary files (Rummagene). Names were converted to human gene symbols, whatever the organism studied; row order is not kept.

Column: 41467_2025_Article_57505.nxml-Table_1-Gene; 41467_2025_57505_MOESM3_ESM.xlsx-Supplementary_Data_2-Gene
Genes (7): CFC1, CYP21A2, IKBKG, NCF1, PMS2, SMN1, STRC

Column: 41467_2025_57505_MOESM3_ESM.xlsx-Supplementary_Data_1-Region_name
Genes (147): AGAP9, AMY1A, AMY2A, ANKRD20A1, ANXA8, ARHGEF5, ARL17A, BOLA2, BPY2, C21orf140, CASTOR2, CBS, CCZ1, CDY1, CDY2A, CENPVL2, CHRNA7, CLEC18C, CNTNAP3, CRYAA, CSAG2, CTAG1A, CTAGE6, CTAGE8, CXorf49, CXorf51A, CYP11B1, CYP2D6, DDT, DEFA1, DEFB103A, DEFB104A, DEFB105A, DEFB106A, DEFB107A, DEFB109B, DEFB130A, DEFB4A, DGCR6, DHX40, DMRTC1, EIF3C, ETDA, FAM156A, FAM246A, FAM86B1, FCGR2C, FOXD4L3, FOXD4L4, FRG2, FRMPD2, GATD3, GBA1, GOLGA6L24, GOLGA8A, GOLGA8F, GOLGA8K, GOLGA8N, GPAT2, GRAPL, GTF2H2, GTF2I, GTF2IRD2B, H3C14, HIC2, HSF2BP, HSFX1, HSFY1, ICOSLG, IQCK, KCNE1, LGALS9B, LIMS3, MAGEA9, MAGED4, MAGEH1, MALL, MBD3L2, MRPL23, NBPF4, NOTCH2, NOTCH2NLA, NPIPA2, NPY4R, NSF, NUDT4B, NUTM2A, NXF2, OCLN, OR1D5, OR2A1, OR2T5, OR4M2, OTOA, PABPC1L2A, PDPK1, PLGLB1, POLR2J2, POTEB, POTED, POTEE, POTEI, PPIAL4C, PPIAL4D, PPIP5K1, PRAMEF10, PRAMEF13, PRAMEF18, PRAMEF25, PRAMEF7, PRODH, PRR23D1, PTPN20, PWP2, PWWP4, RBPMS, RGPD1, RGPD3, RGPD5, RHOXF2, RIMBP3B, RMND5A, RSPH10B, RUMY1, SERF1A, SIK1, SMIM11, SMIM34, SPAG11A, SSX2, SSX4, SYT15, TCAF1, TCP11X1, THOC3, TMEM191B, TMLHE, TRAPPC10, TRIM49, TRIM49D1, TRIM64, TRIM73, U2AF1, UPK3BL1, XAGE1A, ZNF595, ZNF705D
